Paper: PMC12370902
Gene lists read by software from the paper's tables and supplementary files (Rummagene). Names were converted to human gene symbols, whatever the organism studied; row order is not kept.

Column: 41598_2025_Article_16743.nxml-Table_2-Parameters
Genes (5): KRT7, KRT3, KRT5, KRT1, KRT4
